Paper: PMC5883062
Gene lists read by software from the paper's tables and supplementary files (Rummagene). Names were converted to human gene symbols, whatever the organism studied; row order is not kept.

Column: 41598_2018_Article_23617.nxml--Unnamed_1
Genes (6): C5, C4A, C7, C6, C3, C2
